Gene lists read by software from the paper's tables and supplementary files (Rummagene). Names were converted to human gene symbols, whatever the organism studied; row order is not kept.

Genes (9): TNFRSF4 IL5 IL31 PDE4A TSLP HRH4 IL22 IL17C IL17A
Column: ijms-22-02805.nxml--Target
Caption: treating AtD. The list of approved and clinical drugs for AtD is summarized in **Table 6**  Approved and investigational biologics and small molecules for AtDPDE4SMIL-13 and IL-4mAbIL-5IL-31IL-23IL-22IL-17CIL-17AJAKHRH4TSLPOX40IL-33

Paper: PMC8001105
